Gene lists read by software from the paper's tables and supplementary files (Rummagene). Names were converted to human gene symbols, whatever the organism studied; row order is not kept.

Genes (7): ABCB1, ABCC1, ABCC2, ABCG2, B2M, CYP3A4, GAPDH
Column: molecules-22-01484.nxml--Primers
Caption: SYBR Green RT-PCR Master Mix (Applied Biosystems, Foster City, CA, USA) and gene-specific primers (**Table 2**)  Sequence of primers used for Real time RT-PCRABCB1ReverseABCC1ABCC2ABCG2CYP3A4B2MGAPDH

Paper: PMC6151573
